Paper: PMC9021193
Gene lists read by software from the paper's tables and supplementary files (Rummagene). Names were converted to human gene symbols, whatever the organism studied; row order is not kept.

Column: 41598_2022_10455_MOESM1_ESM.docx-3-
Caption: is the only one that has been consistently reported by several studies (Supplementary Table **S1.1**)  Supplementary Information 1
Genes (7): SETD2, VHL, TP53, MTOR, PBRM1, KDM5C, BAP1

Column: 41598_2022_Article_10455.nxml--Gene_mutated
Caption: and sex-adjusted Cox regression models truncated at 10 years of follow-up (model 1, Table **3**)  Hazard ratios (HRs) for ccRCC-related deaths truncated at 10 years of follow-up according to genotypes of ccRCC in the Netherlands Cohort Study on diet and cancer. The FDR-adjusted p-value was calculated using the Benjamini–Hochberg method. The cut-off for a statistically significant p-value and FDR-adjusted p-value is 0.05HRVHLYesPBRM1SETD2KDM5CBAP1TP53MTORMutation present in VHL and/or PBRM1No mutation in VHL and PBRM1Mutation in PBRM1, not in VHLMutation in VHL, not in PBRM1Mutation in VHL and PBRM1
Genes (9): SETD2, PBRM1, TP53, YES1, MTOR, KDM5C, VHL, HR, BAP1
